Paper: PMC11233456
Gene lists read by software from the paper's tables and supplementary files (Rummagene). Names were converted to human gene symbols, whatever the organism studied; row order is not kept.

Column: fneur-15-1413187.nxml-Table_2-SNP
Genes (6): SH3GL2 BST1 MIPOL1 IP6K2 RIT2 FGF20

Column: Table_1.DOCX-0-Related_Genetic_Loci
Genes (40): TMEM175 TOX3 GALC DYRK1A BST1 RIT2 DLG2 GCH1 NUCKS1 IP6K2 GPNMB COQ7 C5orf24 SORBS3 MAPT SH3GL2 VPS13C CAMK2D IL1R2 FAM171A1 CHMP2B RIMS1 SIPA1L2 FBRSL1 ZNF184 SNCA SCN2A CAB39L MBNL2 FGF20 ACMSD ITPKB MIPOL1 GBF1 FYN NDUFAF2 SATB1 OGFOD2 LRRK2 MCCC1
